Source: Rummagene, which extracts columns of genes from supplementary tables. Genes are given as human symbols even where the study used another organism, and not in the table's order.

Genes (176): ZEB2 TBCA RPS19 HNRNPAB ARPC2 NPM1 ENO1 HNRNPF RPL27A ITGA4 IRX3 SUB1 HSPA8 LDHA HNRNPD HMGN1 RPS13 RPSA ELOB RHOA EIF5A PKM RPS27 RAN SERF2 RPS15A COX5A RPL19 IER2 HMGA1 TUBA1B SOX4 H2AZ1 RSL1D1 RPL18A NCOA4 PTGES3 RPS3A TXN OAZ1 RPS8 RPL37A PTMA RPL35 AHNAK SRSF9 SRGN XRCC5 VDAC1 RPS14 RACK1 CITED2 PPIA RPL31 RPS11 NACA ELANE HSPD1 RPS18 MTDH DUT SRP14 PRSS57 ZFP36L2 RPL7 YBX1 SRSF3 CEBPD HNRNPU RPL37 RPL15 ACTG1 RPL23A RPL3 MACROH2A1 RPL32 APEX1 APLP2 SNRPD1 DNAJC1 RPL7A RPL36 RPL4 PA2G4 NUCB2 TPT1 COX7A2 RPL28 RPS29 RPS16 RPS3 XBP1 C1QBP RPS9 BTG1 EEF1A1 GPX1 PABPC1 CDK6 RPL36AL RPS25 PHB2 TENT5A HNRNPC COX5B BSG TUBB HSP90AA1 TAF1D NUCLEOLIN HNRNPA0 UQCRH RPLP2 MYL12B EEF2 RPL12 RPL38 MYC H3-3A GLUL RPL13A COX4I1 HNRNPA2B1 RPL10A CALM2 EIF3M CALR RPL13 HNRNPA1 TYMS TUBB4B HNRNPK NAP1L1 RPS6 GAPDH PDLIM1 RPS20 RPL22 DMXL2 RPS28 P4HB HSP90AB1 HMGB1 RPS7 RPLP0 TOMM20 RPLP1 EIF3A TMSB4X IGFBP2 SEM1 RPS2 AZU1 CLIC1 SNRPF HINT1 PSMA7 RPS15 STT3B RPL8 RPL14 PRTN3 RPL30 ANP32B ACTB SET RPS27A HMGB2 SLC25A3 CNBP RPL21 B2M SERBP1 RPL18 FUS RPL5
Column: cd-24-1772_supplementary_tables_s1-s17_suppst1.xlsx-Table_S11-Table_S11_Average_expression_of_KAT6A_and_Menin_targets_in_scRNAseq_data

Genes (12): CNBP RSL1D1 C1QBP HNRNPC HMGA1 PHB2 FUS BSG CALM2 APEX1 RPL23A ELOB
Column: cd-24-1772_supplementary_figure_s8_suppsf8.pdf-2-PR_TN3

Genes (5): UQCRH RAN SET YBX1 EIF5A
Column: cd-24-1772_supplementary_figure_s8_suppsf8.pdf-3-CLIC1

Paper: PMC12498098
